Source: Rummagene, which extracts columns of genes from supplementary tables. Genes are given as human symbols even where the study used another organism, and not in the table's order.

Genes (618): CENPE, CCDC40, NANS, C7orf57, TBCC, ASPN, COCH, DDX49, GPR137B, UBXN11, PILRA, YWHAH, WWC2, PRPF4, MTHFD1, RBMS3, GRB14, SNW1, IRF9, RIGI, STMN1, SPCS3, ZNF862, GNL2, SETD7, CHRAC1, AMN, PYROXD2, CERS5, LPAR1, DDX59, PDGFA, ALYREF, JAKMIP3, NOL3, GDF5, MRPS9, WDR49, FGF18, EDARADD, AMBP, KIF24, CSNK1G3, SECTM1, EPAS1, C8A, SSTR5, FRMPD2, A4GALT, CFAP107, ULBP1, PROCA1, EIF1AD, VIL1, MYO7B, GMNC, ALX3, FAT4, UPK3A, FOXM1, ADRA1A, CORT, GAMT, ZMYND19, SLC25A19, EZR, OR56A1, CDH15, SMTNL1, STIL, SUSD2, ZP1, ELFN1, PARD6A, TSSK6, PLCH2, TTYH2, SMKR1, ENY2, PIK3R1, CENPW, NEDD4, BLOC1S6, SKP1, MYRF, DNAAF1, OR2D2, CUBN, NUP98, LEMD3, ANKH, ARL6IP5, ZNF175, SPATA18, PSMB5, UPF1, ZNF160, EID1, APOL6, FJX1, DPEP1, TRAP1, TMEM39B, TMEM201, OR51B4, PTPRM, TTBK2, CCDC60, HECTD2, KISS1, MYH7, CLSPN, SUPT16H, SUGP1, AJAP1, LYAR, CLEC17A, SMARCD3, POLR3C, NFAT5, SLC25A12, SPEF1, TDRD1, CLDN10, ACAD11, ISG20L2, SLC38A6, PRPF18, DDX31, EXTL1, UHRF1, FAH, SIM2, PSMD4, CALHM5, PARP2, TMPRSS11A, ABCC4, MCM2, NBPF1, CSMD1, SCN2B, FAM89A, DTX3L, IFI27, OR52E4, EIF4A3, RRP7A, PPME1, SORCS2, GBP2, MNS1, HINT2, PTPRB, MASTL, NDC80, RET, FOXA3, HIRA, SLC4A4, PAX1, SCNN1D, KRT222, MTAP, RNF121, KLHL29, ATAD3A, DCAKD, PARP9, TSSK1B, SPAG5, DEF8, SP140L, MYBPH, AQP2, PVALB, GRPEL1, PMM2, AXDND1, CAMSAP2, ZPR1, PSME2, NUDCD1, RAB26, GTSE1, CHCT1, ACKR3, DNAAF9, PARP12, PURA, DIAPH3, CCL28, MAP9, DYM, KLHL42, ATP2C2, KCNJ12, SEH1L, CEP295, ADH1C, FOXJ1, CDKN2A, USP54, IQGAP3, CRTAP, MAPRE3, PDE4A, UGT2B11, LHX2, LRIG3, CYP1B1, ZNF521, MYB, CYP3A4, GAB1, TAP1, KRT80, CHRNA4, DRC10, HSPD1, PMM1, SNX25, VTN, TMEM91, TTF1, POP1, TRHR, EZH2, LIX1, CHAF1A, GXYLT2, ALB, TAS2R1, TRIL, NUP50, TMEM59L, LIPK, RPLP1, MUC13, CFAP210, NHERF1, CCDC13, OR56A3, NRXN2, CACNB4, FAHD2A, CWC15, MICU3, RFC1, CDYL2, TCP1, TUBA8, RETNLB, CENPM, TP53, PGCKA1, COPZ2, RAB5B, SNAI1, ORC1, POU4F1, CHSY1, ANTXR1, MAP2K5, HNF1A, EIF5B, AFG3L2, RAD54L, NHLH1, FEM1B, TRIM50, BOD1L2, PRMT5, CTCFL, ZCCHC24, RCC1, NT5C1A, DNAJB14, KCTD10, LAP3, TMEM178A, PKNOX1, KCNN1, ODC1, HMCN1, TRIP13, ASPA, A1CF, OR56A4, ANKRD13B, EXOSC2, DDX60L, TSSK2, HIPK4, TEX15, LCAT, B9D2, GTF2E2, CHRD, HHIPL1, MEIS2, FBXO34, FKBP4, KLHL36, XRCC6, ZC2HC1C, GRP, CDKAL1, PSMD2, TOPAZ1, TBC1D2B, SCNM1, NCAPH, ZFPM2, LYST, UBE3B, NME5, ALOX12B, LRRC46, TPST1, FOXRED1, CPQ, OAS1, BAIAP2L2, HSPA12A, RANBP1, RFX8, HSF4, PRKD1, C9orf78, IFI44, DNAJC5B, CFAP184, PRSS35, RFX6, RPL15, OR52E5, POLA2, STK39, MCM3, NUP85, SET, STRBP, OR52E8, ZNF232, TMEM186, DOCK7, MSLN, CFAP45, SAPCD2, RBM17, SAP30BP, TICRR, CCNI, TIGD3, RIBC2, MAGEL2, NUF2, DET1, AEBP2, E2F1, CDC42EP3, EIF2AK1, GALNT1, CHST2, OR56A5, PSMC3, NR2C2AP, PRCD, CCDC110, GNB3, FADS3, RASD2, DOLPP1, CDIN1, C8orf76, SEPHS1, CDC45, DDX60, VSX1, APCDD1L, NCK2, TCF4, PRSS23, PSMB9, CFAP52, EPO, OPCML, ZNF697, SLC25A34, RASSF9, MAGEF1, KPNB1, ENTPD2, TFIP11, KIN, COPE, SRPK2, VWA3B, RFC4, TCP11, NUP153, USP6NL, ANKRD29, IFI44L, RPP38, EDAR, CAT, APOL2, FHOD3, NUP88, GPR26, UBR1, MX1, SLC45A4, CDR2L, MUC22, GBP1, CERS4, ARPC5L, DLGAP5, CA7, UPF2, METTL3, H2BC12, MYO1A, DYNC2I2, GABRA1, PSMC1, CALCOCO2, CTNNBIP1, BRIX1, IL18BP, STAC2, SCRG1, ADAR, AHSA1, LRRC23, BTBD1, ABCA10, HARBI1, KCNMB4, HNRNPLL, ZAR1, TPX2, RFX7, SI, DEK, KCNA2, GPX8, CMPK2, PRND, SPDL1, CDCA2, DNAJA1, ENTPD7, ZNF491, CEP128, LY6K, STPG1, SHANK1, VPS72, CFAP54, RSPH10B, CILP2, GPA33, MSRB3, MAD2L1BP, MON2, KBTBD12, MCM4, PTEN, CLCN2, PDE3A, RNF20, STARD7, OR52N1, TGFB1I1, TRUB2, DISP1, SSRP1, ST6GAL2, ATAD2, DSN1, JAM3, SLC25A44, TTI2, UBE2E3, PKNOX2, EOGT, OAS3, MCHR2, ACBD5, HERC5, CDC6, SMC2, ELMOD1, NEFH, EXOSC4, KIF9, CRACDL, APLNR, LGALS9, GBP4, MYBL2, CDKN2B, DUSP6, MCM10, C6orf118, PSME1, RHOQ, OR51B6, ANKRD26, DSTYK, ZNF165, ZMIZ1, CHMP1B, GNG4, PCYT2, CARHSP1, CACNA1D, MBOAT1, SCARA3, GIT1, MYD88, APOA1, YTHDC2, ACTN3, AURKB, RANGAP1, NEB, RPRD1A, GBP6, LRCH1, RYK, SLC35D1, NEO1, ARRDC3, TMEM210, UGT3A2, DNAJC11, ZBED4, XG, RPS26, AK5, MTFP1, ARVCF, WDR38, MYLK3, TRIM23, OR2B2, ADAMTSL2, GJA1, CLEC11A, DAP3, OXTR, SPAG6, BYSL, RBM24, CYP2B6, PSMB8, CAMSAP1, RBM20, ANKRD6, RRAS, ITM2B, IGF1R, L3MBTL2, E2F3, JMJD6, USP18, TAP2, MMP13, CPS1, CFAP95, TCFL5, TM4SF4, CDC123, PLK1, EPS8, DHTKD1, NICN1, RGS11, POLR3H, TUFT1, TCEA2, NRG2, CYRIB, FABP1, APOH, CCDC134, RCOR3, CDH17, ELP2, GZMB, PDZD7, ZWINT, EDNRA, GC, MCM7, EBNA1BP2, SPATA31A5, GPATCH4, CD200, MCC, ZNF263, KLHL3, SNRPD1, RSAD2, CCDC137, NUDC, STAT1, PYCR1, TRAF4, C4orf17, ITGAV, MSI1, EGLN3
Column: DataSheet_4.csv--gene
Caption: Click here for additional data file

Genes (638): HLA-A, CD160, HLA-DMB, TMSB4X, PRMT5, PSMB5, SQOR, IKZF3, GBP4, MAT2B, HLA-DRB1, CD5L, CALHM6, ANKRD20A1, ITGAL, BYSL, BTN3A2, PLAAT4, ABRACL, ARHGDIB, KLHDC10, TIFAB, SLC3A2, CD52, SEMA4F, MCM10, IQCJ-SCHIP1, HIVEP1, SLC26A4, ATAD3A, IRF5, C1orf162, FCGR3A, NKIRAS1, PILRA, PSMB8, ARHGAP9, IFNLR1, EYA4, RFXANK, MSRB2, CMPK1, MRPL12, CXCL9, SESN2, SNTB2, APOL6, TRMT5, HLA-C, TIFA, RCSD1, HIP1, C1orf53, CD3G, GPR171, TCAF1, GPR65, PASK, ACSS2, KLF11, TBX21, MSL1, TNFAIP2, CD83, BIRC3, THEMIS, DTX4, COL9A3, MKLN1, LZTS2, KCNMA1, ZMYND19, HLA-E, PARP14, NECAP2, GCSAM, SH3TC2, RTKN, CIITA, CXCL10, SLC25A39, SPATA9, TMA16, CXorf65, ABHD17C, KCNA2, IFNG, ENPP7, IKBIP, PLAC8, ATF7IP2, TSPAN7, SRPX2, PSTPIP2, ARRDC4, PRF1, HLA-G, RHBDD1, MTG2, GIMAP4, HLA-F, RUNX3, PIK3AP1, CLHC1, SEMA6D, RGS1, RFX5, USP9Y, FAHD1, CYBB, ERBB2, ELF1, CARMIL1, TXNIP, NLRC3, ANAPC7, CD4, MRPS11, NAA15, TEAD4, MARVELD1, GIMAP2, DENND2D, ANGPT1, PSMB9, LAP3, KMO, RNF144B, NFKBIA, RETREG1, DDX3Y, MOB1A, PTPRC, SLA, PLCD3, CRTAM, SIT1, CENPI, EPS15, LARP6, PYHIN1, CCND2, PCBP4, NCOR2, DLGAP1, SLC49A3, PIM2, IFT38, N4BP2L1, ZFP37, KLRB1, GTPBP4, RILPL2, ITGA3, THAP10, IKZF1, RAB37, ST8SIA4, TGFBR2, IL32, ARMCX5-GPRASP2, SLAMF7, PNRC1, GPHN, PRKCB, PER2, CXCR6, CSF2RB, PLEKHA4, TPX2, CNTROB, HDAC9, NR4A1, SPIRE1, SLC26A2, SH3PXD2B, AIM2, EOMES, GZMA, STAT4, CNOT9, PSMB10, GIMAP6, GAREM2, RNF10, CLEC7A, CCDC88C, LBH, HS3ST3B1, RBMX2, PTPRE, SIMC1, SAFB, COPRS, CEP89, CD276, TXK, IFI44L, CDKN1B, ZNF285, FERMT2, HLA-DRA, HLA-DOA, CYTH1, CPNE2, IFI30, DOCK2, LMO2, TMEM50A, CEPT1, TRIB3, PNPLA4, RRS1, TC2N, SLITRK6, KIAA0753, NR2F6, SLC5A6, ATG101, EVI2B, TMEM91, EXO1, DNAAF5, URB1, ZFYVE9, TFDP2, PRKAG2, CXCL11, TRAF4, RHOF, PSMD11, ITGAX, TRMO, CCDC69, TESK2, DUSP10, TOX, CD8B, SP110, DHX32, CAPZA1, PTOV1, CTSS, KMT2A, GIMAP1-GIMAP5, DDX3X, SNX20, TRO, BTBD6, STK17B, GNA11, PTPA, MSANTD3-TMEFF1, CDC42, TRAPPC2, UVRAG, STX11, IPO9, RAC2, NKG7, ETV4, IL13RA2, TNFRSF1B, ADRB2, C7orf25, GNPNAT1, ZFX, UBE2L6, MAP3K8, SMS, ADAM12, KHDRBS3, MAP1B, GBP1, SOD2, MARK4, SOX12, FAM216A, VAPB, GRM3, PSME1, HLA-DQB1, PRKCQ, TRAF3IP3, FLI1, TYRO3, GZMK, MRPS17, ZNF426, ZC3H12D, GMFG, THBS3, CD40, CYTIP, TRAFD1, CERS1, ZNF883, PTGER4, BDKRB2, HOXA13, ADPRM, ELOVL6, IPCEF1, AMPD3, PCF11, JRK, TNFAIP8, CIBAR1, HMGA2, HLA-DPB1, RIPOR2, LILRB4, JAK2, LMAN2L, C8orf58, BAG3, IL2RA, JAM3, ART3, BMP1, TTL, PPP1R12B, NT5C3B, GGT7, RGS10, CREBL2, BZW2, HOXC9, ANXA2R, MRPL30, ESR1, PRKCH, GNG11, HIPK1, OR7C1, CREB3L4, MAPDA, SLC35C1, ID2, C2, RRP8, PLCL2, SHROOM3, BTN3A3, EPSTI1, ARHGAP30, PHKA1, MRAP, TLR8, YIPF2, L3MBTL1, SRXN1, FGD2, CREM, TDRP, CCL5, MMP8, ZNF385B, CPS1, APEX1, ZC3HAV1L, NAAA, CXCL3, VMA22, SLA2, SH2D1A, CRYBG2, TET1, SLAMF8, KCNE2, JCHAIN, FTL, RAB30, CD84, TLCD4, XCR1, HSPBP1, SAMD3, NMB, KBTBD2, MIPOL1, TTC8, AARSD1, FBXL2, TXNRD3, ADAMDEC1, BNIP2, METTL2A, PPTC7, EIF1AY, CD274, HLA-DMA, CEP170B, HCK, B2M, P2RY13, SAMSN1, STAT1, CXCL13, APOL3, IL7R, PITRM1, LAYN, GPR160, CD69, EAF2, TNFAIP3, NOC2L, KLHL13, ZBTB18, UTY, SUN3, CHST3, CTBP2, PLCG2, AS3MT, ITGAD, CES2, CHST10, GFPT2, PAN3, SIRPG, SELL, TRAT1, EHBP1, PATL2, ZFTA, SNRK, IER5L, WDR6, ANKRD13B, FRMD6, TMEM44, HERPUD1, GPSM1, BTN2A2, NECAB3, DNAJC3, CCL4, TRAM1L1, COL13A1, P3H4, CD3D, CFLAR, GTSF1L, CDC42SE2, ZNF786, TMEM167B, RASSF5, CD151, GZMB, APOBEC3G, PVR, TRIM22, IKZF2, SWI5, TAGAP, RGS13, MICALL2, BTG1, FAM222B, IGLL5, IFT56, IL18R1, ARAP2, TCF12, RPS4Y1, PTGDR, LYZ, MED11, ZNF232, ETS1, FAM184A, PKDCC, ARHGEF40, TMLHE, BTN3A1, ETV6, DOCK8, QSER1, TOP2A, RP9, IL21R, GALE, CLEC4E, TOP1MT, MBP, HLA-DPA1, SLC2A5, AKAP1, SERPINA1, FGD6, GPR183, KIAA1549, CYLD, PLEK, NAB2, ACOX2, FDCSP, PAK3, TSC22D3, TLCD1, RGPD1, ZBTB40, ADA2, GCH1, PARP11, LY75, ARHGAP15, CCNB1IP1, PACSIN3, EIF2S1, CLEC4A, RREB1, AMIGO2, ING2, ZHX1-C8orf76, PLEKHA8, CD74, CD2, AOAH, S100A16, LAPTM5, AADAT, DVL1, EFCAB14, KCNQ5, FAM111A, ITGB2, IL12RB1, ARL10, ICOS, PDE7B, MAPKAP1, FUBP1, IRF8, GIMAP7, LIPA, TAP1, ISOC2, LCK, GABBR1, IL18BP, SASH3, CD8A, HMGN2, NFATC2, LST1, SLC28A3, POP1, TNFRSF9, IL2RB, PTPN6, TMED1, FBH1, HCLS1, ZNF189, ITK, PGPEP1, IL2RG, DHX57, LCP1, MMP9, FANCB, PDK3, GBP5, EVI2A, ZNF630, MS4A6A, SPOCK2, SLAMF6, CYB561A3, DHTKD1, CST7, TFEC, NEK2, ETV7, SPAG5, ACSL6, USP33, SEMA4D, HLA-B, ELFN1, ZBTB8A, IGF1, ZNF300, NEIL3, CASTOR2, ACTR3B, SHROOM1, BBS7, ACSL5, FAM76A, ANKRD44, NCKAP1L, GYS1, CTSW, MGAT4B, ALOX5AP, IRF1, RSAD2, PARP9, UBE2G1, GDAP1, C2orf42, WDR27, ITGB5, SRSF11, TAP2, NELL2, PHETA1, RSPH3, CNOT8, FBXO16, NLRC5, CD27, ZFY, CD5, LONRF2, LY9, XIRP1, KDM5D, PTPN7, SLC33A2, IL10RA, KLHL23, TARP, PHLDA3, CEP72, GPR153, CD53, C16orf54, IFIH1, EXOC3L2, GBP3, CXCL2, POLH, CD48
Column: DataSheet_5.csv--gene
Caption: Click here for additional data file

Paper: PMC9751999
